Paper: PMC10729410
Source: Rummagene, which extracts columns of genes from supplementary tables. Genes are given as human symbols even where the study used another organism, and not in the table's order.

Column: 12883_2023_3503_MOESM1_ESM.docx-0-Gene
Caption: indicate that the analyzed data set does not contain any abnormal samples (Supplementary Fig. **1**)  Additional file 1: Supplementary Table 1. A total of 187 up-regulated genes and 280 down-regulated genes in Alzheimer’s disease. Supplementary Figure 1. Quality Control Preprocess of included data
Genes (390): LRP11, CPNE4, ITFG1, COX19, GABRA1, PIGX, FOXO4, SERPINI1, VIP, TAFA2, SLC15A3, NIBAN2, SLC12A5, MOAP1, SH3GL2, HACD4, SLC7A2, CD14, PLPPR4, MAL2, PDP1, KIF1C, TXNIP, ENC1, CGNL1, ACSS1, FAM234B, CADPS, SLC5A3, SYBU, PLXNB1, TMEM178A, CNTN3, TUBB3, NECAB1, KIAA0513, CUEDC1, RBM14, MICAL2, MT1F, PGRMC1, FAM107B, NCDN, TESPA1, ITPKB, RGS7, PKM, TOMM20, GNG2, ATP1B1, ADCY1, NDE1, HAUS2, PDCD4, CYP26B1, CD151, VDAC1, MT1M, SCG5, ANLN, PALLD, ADGRL1, HERC1, GABRA5, KRT222, SCG3, STAT4, RTN4, MRPS30, RCAN2, DDX27, ITGB5, INPPL1, HLA-DMA, PFN2, CKMT1B, B3GNT6, SCN3B, USP49, ZNF223, CREG2, SNX10, ITPR3, SVOP, UCHL1, ARHGAP32, CDH13, SLITRK4, HEY2, DDIT4, TM2D3, VCAN, TSPO, GAD2, CIRBP, SGIP1, PRKCG, BASP1, ENO2, PLIN4, HPRT1, CYP4X1, RTN1, NUDT11, SMIM43, HSPB1, TEAD2, PIP4K2B, SULT4A1, KCNK1, PLA2G2D, CAMK1G, GSDMD, KCNK12, MYOT, NELL2, NECAP1, ATL1, DNM3, HSPB3, PCSK1, LRRC32, SCN2B, RGS1, ELMOD1, CISD1, TMC6, CPLX1, BEX4, BTBD10, YWHAG, ZNF786, NPTX2, LCP1, LRCH4, MAGEE1, BEX5, AK5, NBPF8, MYT1L, STAMBPL1, MORF4L2, NRGN, SLC25A18, ZNF621, SC5D, CALY, NSG2, AEBP1, PEX11B, TMEM132D, RASL11B, GABBR2, YWHAE, ATP6V1E1, EZR, VPS35, TUBB2A, GAD1, ATP6AP2, RGS4, PTH1R, ITPRIP, PPP3R1, CKMT1A, SLC8A2, ADCYAP1, ATP1A1, SYN2, RASL12, SYT1, NPTN, DDX24, CD68, CFLAR, SCG2, CHST6, PTH2R, S100A8, LEP, ITSN1, PNMA8A, VGF, ICA1L, KCNJ10, TNS3, EPB41L3, NEFM, SNCA, NELL1, CDK14, ZCCHC12, SLC6A17, ZFP36L1, PLCXD3, CSRNP1, BEX1, CBLN4, SYNPR, ELOVL4, CTDSP2, STRIP2, SATB2, GPER1, PLOD1, BCL6, NAP1L5, NDFIP1, GABRG2, PAK1, NCOA7, HLA-DMB, FZD9, CCDC125, GOT1, BGN, KIFAP3, RTN3, DCLRE1C, SIPA1, SYT4, VSTM2L, RAPGEF3, CSF2RA, APOLD1, FCGBP, STMN2, EPHA4, SYNJ2BP, AMPH, AP3B2, OLFM3, ATP6V1G2, SLITRK1, RAX2, ST6GALNAC5, VSNL1, LLPH, CEBPD, RIMBP2, CAPS, SYTL4, ZNF25, PREPL, DLC1, PCSK1N, MT2A, DYNC1I1, WDR47, AKR1C3, PDGFRB, TCEAL6, PPFIBP2, PCLO, NAP1L2, TBC1D9, NCALD, NMNAT2, PPP3CB, FGF12, SV2B, RALYL, TNFRSF1B, ATP6V1D, BCAS1, EPHX4, LPAR1, ITPRIPL2, CSF1R, ITGB2, REEP1, TRABD, SLC30A3, LDOC1, ANO3, THY1, NSG1, TMEM106A, CCKBR, EIF2AK4, CALD1, RIPOR3, DACH2, AHNAK, BSG, UBXN2A, CAVIN1, BRWD1, ZCCHC24, TSPAN7, MLLT6, UBALD1, SYP, SNAP25, GABARAPL1, ATP6V1B2, NSF, LDB2, APLNR, ERC2, MRTFB, G3BP2, UBE2N, SCOC, NFKBIA, BTBD8, NOTCH1, FLNC, SLC6A12, OXR1, GLRB, FXYD5, APLP1, CHGB, ADAMTS1, GPRASP2, DIRAS2, FBXO34, DDIT4L, PTPRN, FBXL2, LINGO1, SST, ZNF365, MT1H, RNF175, DCN, SLC16A9, ACACB, HPCA, MAP2K1, PRKCE, KCNIP4, PARM1, IL17RB, NAP1L3, CBLN2, TNFSF14, TMEM14A, BEX2, TSPYL1, DCLK1, NUBPL, SLITRK5, VAMP2, SYT13, SLC39A10, CCK, ZBTB20, SPP1, TSPAN13, NAPB, CHN1, CLDN5, GPR4, CRYM, ELAVL4, STXBP1, XK, HOPX, SYAP1, AASDHPPT, STX1A, TMEM130, LRFN5, CDK5R1, FOXC1, RHOQ, SNCB, EML3, TAGLN3, YWHAZ, LYL1, SFMBT2, CAP2, RAB13, GFAP, SLC17A6, ITPR1, CACNG3, INA, HSPA1A, CENPB, ATP2A2, KLF2, YWHAH, RHBDF1, PNMA2, ACTR10, PRKCB
